Paper: PMC11019988
Gene lists read by software from the paper's tables and supplementary files (Rummagene). Names were converted to human gene symbols, whatever the organism studied; row order is not kept.

Column: hcg-17-e004404-s001.docx-0-Name
Genes (211): AARS2, ABCC9, ACAD9, ACADM, ACADVL, ACTA1, ACTA2, ACTC1, ACTN2, ACVRL1, ADAMTSL4, AGK, AGL, AGPAT2, AKAP9, ALMS1, ANK2, ANK3, ANKRD1, APOA5, APOB, APOC3, ATPAF2, BAG3, BMPR1B, BMPR2, BRAF, BSCL2, CACNA1C, CACNA1D, CACNA2D1, CACNB2, CALM1, CALM2, CALR3, CAPN3, CASQ2, CAV1, CAV3, CAVIN4, CBL, CBS, CETP, COL1A1, COL1A2, COL3A1, COL5A1, COL5A2, COQ2, COX15, COX6B1, CRELD1, CRYAB, CSRP3, CTF1, CTNNA3, DES, DLD, DMD, DNAJC19, DOLK, DSC2, DSG2, DSP, DTNA, ELN, EMD, ENG, EYA4, FAH, FBN1, FBN2, FHL1, FHL2, FHOD3, FKRP, FKTN, FLNA, FLNC, FOXD4, GAA, GATA4, GATA6, GATAD1, GDF2, GFM1, GJA1, GJA5, GLA, GLB1, GNPTAB, GPD1L, GUSB, HCN4, HFE, HRAS, JAG1, JPH2, JUP, KCNA5, KCND3, KCNE1, KCNE2, KCNE3, KCNE5, KCNH2, KCNJ2, KCNJ5, KCNJ8, KCNK3, KCNQ1, KLF10, KRAS, LAMA2, LAMA4, LAMP2, LDB3, LDLR, LIAS, LMNA, LRP6, MAP2K1, MAP2K2, MIB1, MLYCD, MRPL3, MRPS22, MTO1, MYBPC3, MYH11, MYH6, MYH7, MYL2, MYL3, MYLK, MYLK2, MYOT, MYOZ2, MYPN, NEBL, NEXN, NKX2-5, NOTCH1, NOTCH3, NPPA, NRAS, OBSL1, PCSK9, PDHA1, PDLIM3, PHKA1, PITX2, PKP2, PLN, PLOD1, PMM2, PRDM16, PRKAG2, PRKG1, PSEN1, PSEN2, PTPN11, RAF1, RANGRF, RBM20, RYR2, SCN10A, SCN1B, SCN2B, SCN3B, SCN4B, SCN5A, SGCA, SGCB, SGCD, SHOC2, SKI, SLC22A5, SLC25A4, SLC2A10, SLMAP, SMAD1, SMAD3, SMAD4, SMAD9, SNTA1, SOS1, SPRED1, SURF1, TBX1, TBX20, TBX5, TCAP, TGFB2, TGFB3, TGFBR1, TMEM43, TMEM70, TMPO, TNNC1, TNNI3, TNNT2, TPM1, TRDN, TRIM63, TRPM4, TSFM, TTN, TTR, TXNRD2, VCL
